Source: Rummagene, which extracts columns of genes from supplementary tables. Genes are given as human symbols even where the study used another organism, and not in the table's order.

Genes (10): CXCL8, IL1R2, IL1RN, MMP9, PTX3, S100A12, S100A8, S100A9, TREM1, TREML2
Column: microorganisms-13-02226.nxml-Table_1-Gene_Name

Genes (16): CXCL8, HP, IL1R2, IL1RN, LPAR3, MMP9, MYBPH, PLEK, PTX3, S100A12, S100A8, S100A9, SERPINF2, TCN1, TREM1, TREML2
Column: microorganisms-13-02226.nxml-Table_2-Gene_Name

Paper: PMC12566485
